Paper: PMC11844187
Source: Rummagene, which extracts columns of genes from supplementary tables. Genes are given as human symbols even where the study used another organism, and not in the table's order.

Column: 12929_2025_Article_1123.nxml-Table_1-Target_gene
Genes (5): DMD, HBB, SMN1, SOD1, TTR
